Paper: PMC12888867
Gene lists read by software from the paper's tables and supplementary files (Rummagene). Names were converted to human gene symbols, whatever the organism studied; row order is not kept.

Column: Table_1.docx-3-Gene1
Genes (11): FABP1 SCD ACSL6 LIPE ACSL1 LPL PNPLA2 FAS ACLY FABP4 CD36
